Paper: PMC5601732
Source: Rummagene, which extracts columns of genes from supplementary tables. Genes are given as human symbols even where the study used another organism, and not in the table's order.

Column: oncotarget-08-59282.nxml--Proneural_signature
Caption: By analysing public datasets through the R**2**  Correlations between PATZ1 and the proneural and mesenchymal signature in GBMageneHEXBSQRDLTMBIM1IL15RAB32ANXA4S100A4FCGR2BRRASP4HA2VAMP5NPC2CASTPLS3COPZ2PLAURCLEC2BLGALS3LY96CLIC1PIGPALOX5TNFAIP8CSTAS100A11CTSBCASP4ANXA2RAB27AMGST2SP100ARPC1BTLR2ASLKYNUPROCRFHL2LGALS1TIMP1PHF11MAN1A1AMPD3POLD4CYBRD1CHI3L1IFI30FCGR2AACSL1MAN2A1SYPL1IQGAP1RAC2ICAM3MS4A4ACRYZANXA1PTGER4LTBP2SLC16A3NCF2TGFBIMAFBRHOGCTSCSWAP70IGFBP6SERPINA1MFSD1ACPPTNFAIP3IL1R1SYNGR2CASP8C5AR1CTSZARHGAP29SHC1SERPINE1MSR1FXYD5THBDLAIR1CD14GRNPTPRCLY75GNA15VDRCASP1ITGB2PTPN22EMP3TCIRG1SLAMF8SIGLEC7ITGAMSCPEP1TGFBR2STAT6LILRB2SIGLEC9PLAUARSJSEC24DTRIM38ELF4
Genes (104): PAK5, BCOR, SEZ6L, DGKI, JADE3, TTYH1, WDR6, PAFAH1B3, ABAT, NANOG, KLRC3, RALGPS1, MARCKSL1, DPF1, HOXD3, FBXO21, MYO10, YPEL1, CDC25A, MAST1, SATB1, AMOTL2, MTSS1, CKB, RUFY3, BCAN, RAP2A, ZNF184, DUSP26, PODXL2, EPHB1, DPYSL4, MMP15, TOPBP1, NLGN3, CBX1, TMEM35A, GNG4, CSNK1E, TMCC1, KIF21B, NOL4, RAB33A, STMN1, TOP2B, GSK3B, MYT1, RAD21, GADD45G, CDK5R1, HDAC2, FLRT1, HMGB3, NRXN1, ZNF510, NCAM1, ASCL1, SRGAP3, CILK1, PDE10A, PPM1E, TAF5, CHD7, CDC7, SOX2, VAX2, ATP1A3, P2RX7, WASF1, GRIA2, ZNF248, PPM1D, SEC61A2, ARHGEF9, SOX4, MAP2, OLIG2, CLASP2, FXYD6, DBN1, FHOD3, DLL3, GSTA4, MMP16, NOTCH1, DCX, EPB41L5, CSPG5, MPPED2, NRXN2, PHLPP1, MCM10, CRB1, CASK, CRMP1, SOX11, NKX2-2, SCN3A, BEX1, MAPT, FGF9, GRID2, CA10, ERBB3

Column: oncotarget-08-59282.nxml--Unnamed_3
Genes (106): IL1R1, TMBIM1, ANXA4, VDR, S100A4, PIGP, THBD, ELF4, EMP3, LTBP2, MS4A4A, TLR2, ASL, RAC2, MAN2A1, CAST, LAIR1, SHC1, IFI30, CLEC2B, CLIC1, ACP3, SLAMF8, POLD4, CHI3L1, SLC16A3, KYNU, FCGR2B, ICAM3, LY96, P4HA2, TCIRG1, COPZ2, LY75, AMPD3, SP100, ALOX5, CSTA, ITGAM, RAB27A, MSR1, PTGER4, CASP4, TNFAIP8, MAN1A1, SIGLEC7, IGFBP6, LGALS1, VAMP5, FHL2, HEXB, STAT6, CRYZ, PROCR, CTSB, FCGR2A, NCF2, RHOG, SERPINE1, ACSL1, CTSZ, SWAP70, TGFBI, MFSD1, SQOR, FXYD5, TIMP1, MGST2, LGALS3, GRN, PHF11, PLAU, TRIM38, ARSJ, PLS3, LILRB2, SCPEP1, ITGB2, MAFB, PLAUR, SIGLEC9, CYBRD1, CD14, NPC2, ARHGAP29, ANXA2, IL15, SEC24D, GNA15, TNFAIP3, CASP8, CASP1, ARPC1B, CTSC, IQGAP1, ANXA1, RRAS, TGFBR2, RAB32, PTPRC, SYNGR2, S100A11, PTPN22, SERPINA1, SYPL1, C5AR1
